Paper: PMC9561721 (part 3 of 4)
Source: Rummagene, which extracts columns of genes from supplementary tables. Genes are given as human symbols even where the study used another organism, and not in the table's order.

Column: 41598_2022_22179_MOESM2_ESM.xlsx-genes_AD_portraits-HOPX
Caption: The top **1**  Supplementary Information 1
Genes (996): AAGAB, ABCC12, ACAD9, ACADSB, ACO2, ACOT4, ACOT7, ACP1, ACSL4, ACTN2, ACTR10, ACTR3B, ADAM23, ADAMTS8, ADAP1, ADCK2, ADCYAP1, ADD2, ADGRB2, AGGF1, AIG1, AK6, AKAP11, AKAP6, ALDOA, ALKBH6, AMPH, ANAPC13, ANK3, ANKRD39, ANXA6, AP1S1, AP2M1, AP2S1, AP3M2, AP4S1, APBA1, APBA2, APBB3, APOL2, ARF3, ARF5, ARHGAP20, ARHGDIG, ARHGEF9, ARL6IP1, ARL8B, ARMCX4, ARMCX5, ARPC2, ARPC5L, ARPP21, ARV1, ASNS, ASPHD1, ASTN1, ATCAY, ATG7, ATL1, ATOH7, ATP1A1, ATP1B1, ATP2A2, ATP2B1, ATP2B2, ATP2C1, ATP5F1A, ATP5F1B, ATP5F1C, ATP5IF1, ATP5MC1, ATP5MC3, ATP5MG, ATP5MJ, ATP5PB, ATP5PD, ATP6AP1, ATP6AP2, ATP6V0B, ATP6V0C, ATP6V0D1, ATP6V0E2, ATP6V1A, ATP6V1B2, ATP6V1D, ATP6V1E1, ATP6V1F, ATP6V1G2, ATP6V1H, ATP8A2, ATPAF1, ATRN, ATRNL1, B3GALNT1, B3GALT6, B4GALT6, B9D1, BABAM1, BABAM2, BASP1, BCAS2, BCAT1, BCCIP, BCL11A, BDNF, BEND5, BEX1, BEX2, BEX3, BEX4, BEX5, BFSP1, BLOC1S6, BMERB1, BNIP3, BOLA3, BPNT2, BRAF, BRD9, BRF2, BRWD1, BTBD10, BZW2, C12orf43, C12orf76, C14orf132, C5orf22, CA10, CABYR, CACNB1, CACNG3, CADPS, CALM3, CALY, CAMK1G, CAMK4, CAMKK2, CAMLG, CAMSAP1, CAPRIN1, CAPRIN2, CBLN4, CBX6, CCDC184, CCDC43, CCKBR, CCNC, CCND2, CD2BP2, CD47, CD99L2, CDC123, CDC37, CDC42, CDH13, CDK16, CDK5, CDK5R2, CDK7, CDKN2D, CEP15, CFAP263, CGREF1, CHAF1B, CHCHD2, CHCHD6, CHGB, CHM, CHMP4B, CHP1, CHRM1, CHST10, CIAPIN1, CIRBP, CISD1, CLCN4, CLIP3, CLSTN1, CLSTN3, CLTA, CLTC, CMAS, CMSS1, CNOT7, CNOT9, CNRIP1, CNTNAP2, CNTNAP5, COA7, COG8, COPG1, COPS3, COPS4, COPS7A, COPS8, CORO2B, COX16, COX6B1, CPT1C, CREG2, CRH, CRMP1, CRYM, CSNK2A1, CSNK2B, CTNNBIP1, CYC1, CYCS, CYFIP2, DCLK1, DCTN3, DCTPP1, DDA1, DDX10, DDX25, DDX28, DENR, DGKI, DGUOK, DHDDS, DHRS11, DHX36, DIRAS2, DLAT, DLG2, DMAC1, DMXL2, DNAJA4, DNAJC12, DNAJC18, DNAJC19, DNAJC5, DNAJC7, DNAL4, DNM1, DNM1L, DNM3, DOP1A, DPH2, DPP6, DPYSL4, DSTN, DTD1, DUSP4, DYNC1H1, DYNC1I1, DYNC1LI1, DYNC2LI1, DZIP3, EAF1, EBNA1BP2, EDF1, EEF1E1, EFR3B, EHD3, EID1, EID2, EID2B, EIF2B3, EIF2S1, EIF2S3, EIF3K, EIF4A2, EIF4H, EIPR1, ELAVL4, ELMO1, ELMO2, ELMOD1, ELOC, EMC1, EMC3, EMC4, EMC7, EMC9, ENC1, ENO2, ENSA, ENTPD6, EOLA1, EPB41L3, EPHA4, ERLEC1, ERO1A, EVL, EXOC6, EXOSC5, F8A1, FABP3, FAIM2, FAM131A, FAM162A, FAM234B, FAM3C, FARSA, FARSB, FAXC, FBLN7, FBXW7, FGF12, FH, FHL2, FIBP, FKBP11, FKBP1B, FKBP3, FLOT2, FNDC5, FNDC9, FREM3, FRMPD2, FSD1, FTO, FXYD7, GABARAPL1, GABBR2, GABRA1, GABRB3, GABRG2, GAD1, GAD2, GALNT17, GAP43, GAPDH, GARNL3, GARS1, GAS7, GDAP1, GDE1, GDI1, GET1, GFM1, GFUS, GGCT, GLO1, GLOD4, GLRB, GLRX, GLRX5, GNAS, GNB5, GNG2, GNG3, GOLT1A, GOT1, GOT2, GPATCH2, GPATCH4, GPHN, GPI, GPM6A, GPN2, GPR158, GPR22, GPRASP1, GPRASP2, GRIA3, GRIK1, GRIK2, GRIN1, GRIN2A, GRM3, GRPEL1, GSKIP, GSPT2, GSTA4, GTF2H3, GUCY1B1, HABP4, HACL1, HAGH, HAPLN1, HAX1, HBG2, HECTD2, HECW2, HIGD1A, HINT1, HIVEP2, HMGCLL1, HMGCS1, HMOX2, HNRNPK, HOOK1, HPCA, HPRT1, HSPA12A, HSPB3, HTR2A, HTR4, IARS1, ICA1, ICAM5, IDS, IGF1, IMMT, IMP4, INA, IP6K1, ISCA1, ITFG1, ITPA, JAZF1, JPT1, KALRN, KCNC2, KCNF1, KCNIP3, KCNIP4, KCNK1, KCNQ3, KGD4, KIAA0513, KIFAP3, KLC1, KLC2, KLHDC9, KLHL35, KMO, KPNA2, KPNA6, KRT222, LAMB1, LAMP5, LANCL2, LARGE1, LCLAT1, LCMT1, LDLRAD4, LETMD1, LGALS8, LGALSL, LIN7B, LINGO1, LMBR1, LMBRD2, LNPK, LRATD1, LRPPRC, LRRC2, LRRC20, LRRC47, LRRC49, LRRC7, LRRC73, LRRC8B, LRRTM1, LSM4, LYNX1, LYRM1, LYRM7, MAD2L1BP, MAEL, MAGED1, MAK16, MAL2, MANBAL, MANEAL, MANSC1, MAP1B, MAP2K1, MAP4, MAPK8IP2, MAPK8IP3, MAPK9, MARCHF4, MAST3, MBTPS2, MCAT, MCHR2, MCTS1, MDH1B, MDH2, ME3, MEAF6, MECR, MED10, MED31, MEIS3, MET, MFSD6, MGST3, MICAL2, MINDY3, MKKS, MLF2, MLIP, MLLT11, MMD, MOAP1, MPC2, MPP1, MPPED2, MPV17, MRPL1, MRPL15, MRPL30, MRPL37, MRPL55, MRPS11, MRPS15, MRPS18A, MRPS21, MRPS22, MRPS23, MRPS25, MRPS30, MRPS35, MRPS7, MRTO4, MSTO1, MTCH2, MYCBP2, MYL12B, MYT1L, NAA20, NAP1L2, NAP1L5, NAPA, NAV3, NCALD, NCDN, NDEL1, NDFIP2, NDRG3, NDRG4, NDUFA10, NDUFA5, NDUFA6, NDUFA7, NDUFA9, NDUFAB1, NDUFB5, NDUFB8, NDUFS3, NDUFV1, NDUFV2, NECAP1, NEFL, NEFM, NEGR1, NELL2, NETO2, NEU1, NEUROD6, NGEF, NHP2, NIPA1, NKIRAS1, NLE1, NLK, NME1, NMNAT2, NMT2, NOMO1, NPM2, NPTX1, NPTX2, NPTXR, NRCAM, NREP, NRIP3, NRL, NRN1, NRSN1, NRXN1, NRXN3, NSG2, NTPCR, NXPH1, OCIAD1, OCIAD2, OGFOD1, OLA1, OLFM1, OLFM3, OPA1, OPCML, OPN3, ORC3, ORC5, OXCT1, OXR1, PAFAH1B1, PAK1, PAK3, PARM1, PCDH8, PCMT1, PCNX2, PCSK1, PCYOX1L, PDCD2, PDCD6, PDHB, PDHX, PDK3, PDP1, PDPK1, PEF1, PEX11B, PEX16, PEX19, PFDN1, PFKM, PFN2, PGAM1, PGAM5, PGAP4, PGRMC1, PHACTR1, PHB2, PHF14, PHF24, PIAS2, PIN1, PITHD1, PITPNA, PITRM1, PJA2, PLAA, PLAAT1, PLCB1, PLD3, PLEKHB2, PLK2, PNMA1, PNMA8A, PNOC, POLDIP2, POLR2K, POLR3C, POLR3F, POP4, PORCN, PPEF1, PPFIA2, PPM1H, PPME1, PPP1R11, PPP1R14C, PPP1R2, PPP1R7, PPP2CA, PPP2R1A, PPP2R2B, PPP2R2C, PPP3CA, PPP3CB, PPP3R1, PRDM2, PREP, PREPL, PRKACB, PRKAG1, PRKAR1A, PRKCB, PRKCZ, PRKRA, PRMT6, PRMT8, PRNP, PRPH2, PRR3, PSD3, PSMB2, PSMB4, PSMB7, PSMC1, PSMC3, PSMD1, PSMD12, PSMD14, PSMD4, PSMD8, PSMG1, PSMG3, PTDSS1, PTGES2, PTK2B, PTP4A1, PTPN3, PTPRN, PTPRN2, PTPRO, PTS, QPCT, R3HDM1, RAB1A, RAB2A, RAB3B, RAB3C, RAB40C, RAB6A, RAD51C, RAN, RANBP1, RANBP2, RAP1GDS1, RASGRF1, RASGRP1, RASL10A, RBFOX1, RBFOX2, RBM3, RBP4, RCAN2, REEP1, REPS2, RGS4, RGS7, RGS7BP, RHBDD2, RIIAD1, RIMBP2, RIMS1, RITA1, RNF175, RNF187, RNFT2, RNMT, ROBO2, ROGDI, RPH3A, RPL15, RPP40, RRAGB, RTCA, RTF1, RTL8C, RTN1, RTN3, RTN4, RTN4IP1, RUNDC1, SAMM50, SARS1, SCG2, SCG3, SCG5, SCN2B, SCN3B, SCN8A, SCOC, SDHAF4, SDHB, SEC61A2, SEH1L, SELENOH, SEMA4F, SERF1A, SERF1B, SERINC3, SERPINB8, SERPINF1, SERTM1, SEZ6, SEZ6L, SEZ6L2, SGIP1, SH2D5, SH3GL2, SHANK2, SIRT5, SKIC8, SKP1, SLC16A14, SLC16A7, SLC17A7, SLC20A1, SLC25A22, SLC25A27, SLC25A3, SLC25A32, SLC25A4, SLC25A44, SLC25A5, SLC27A4, SLC2A3, SLC30A3, SLC30A9, SLC35B1, SLC35B4, SLC39A10, SLC39A3, SLC41A3, SLC4A1AP, SLC4A8, SLC60A1, SLC68A1, SLC6A17, SLC8A1, SLC8A2, SLC9A6, SLIT1, SLIT3, SLITRK4, SMAP2, SMARCA2, SMARCA4, SMIM10L2B, SNAP25, SNAPC5, SNCA, SNCB, SNRPD3, SNU13, SNX10, SORCS3, SPATA7, SPCS1, SPRN, SPRY4, SPRYD7, SRD5A1, SRM, SRP72, SRPK2, SRPRB, SRSF8, SST, SSTR1, ST6GALNAC5, ST8SIA5, STAM, STAT1, STAT4, STMN1, STMN2, STOML1, STS, STX12, STX1A, STYK1, SUB1, SUCLA2, SUMO1, SURF2, SUSD4, SV2B, SVOP, SYN1, SYN2, SYNCRIP, SYNGR3, SYNJ1, SYP, SYT1, SYT11, SYT13, SYT5, TAC1, TAFA1, TAGLN3, TARBP1, TASP1, TBC1D7, TBC1D9, TCEA2, TCEAL2, TCEAL3, TCEAL4, TCEAL5, TCEAL6, TCEAL7, TCF25, TECTA, TERF2IP, TFPT, THNSL1, THOC7, THYN1, TIMM23, TIMM50, TIPRL, TLN2, TM2D1, TM2D2, TM7SF2, TMEM121, TMEM121B, TMEM14B, TMEM169, TMEM17, TMEM203, TMEM35A, TMEM59L, TMEM70, TMEM9, TMEM97, TMX4, TOLLIP, TOMM20, TOMM22, TOMM70, TOR1A, TPD52, TPGS2, TPI1, TPM3, TPRG1L, TRAPPC1, TRAPPC13, TRAPPC2L, TRAPPC6B, TRIAP1, TRIM36, TRIM37, TRIM54, TRIM9, TRMT10C, TRUB2, TSFM, TSNAX, TSPAN5, TSPAN7, TSPYL5, TSR2, TTC19, TTPAL, TUBA1A, TUBA1B, TUBA3D, TUBB, TUBB2A, TUBB2B, TUBB3, TUBB4B, TUBG2, TUSC2, TUSC3, TXNDC9, TXNL4A, UBAP2L, UBE2E3, UBE2N, UBE2T, UBE2V1, UBE2V2, UBE2W, UBL7, UBLCP1, UCHL1, UCHL5, UGP2, UNC13A, UQCRC1, UQCRC2, UQCRHL, UROS, USP11, USP5, UTP11, UTP14A, VAMP2, VAPB, VBP1, VDAC1, VDAC2, VEZT, VGF, VIP, VKORC1L1, VPS35, VRK1, VSNL1, VSTM2L, VTA1, VWC2, WASL, WBP11, WBP2, WDR54, WDR7, WNT10B, WSB2, XTBD1, YARS1, YRDC, YTHDC2, YWHAB, YWHAG, YWHAH, YWHAZ, ZCCHC17, ZDHHC23, ZFAND2A, ZFP69B, ZMAT2, ZNF184, ZNF215, ZNF25, ZNF365, ZNF629, ZNHIT3, ZNRD2

Column: 41598_2022_22179_MOESM2_ESM.xlsx-genes_AD_portraits-ITPKB_4
Caption: The top **1**  Supplementary Information 1
Genes (996): A2ML1, A4GALT, ABCA1, ABCC4, ABCC8, ABHD4, ABLIM1, ACAD9, ACKR3, ACOT4, ACP2, ACSL6, ACSS3, ACTB, ACTG1, ACTR10, ADAM11, ADAMTS1, ADCY1, ADCYAP1, ADD2, ADGRL1, ADGRL4, AEBP1, AFF1, AGAP2, AGFG2, AGPAT1, AHNAK, AIG1, AKR1C3, ALDH1L1, ALKBH6, ALOX5AP, ANAPC15, ANAPC16, ANGPT1, ANGPT2, ANKRD39, ANKS1B, ANTXR1, ANTXR2, ANXA1, ANXA2, ANXA3, APEX1, APLP1, APOLD1, AQP4, ARF3, ARF5, ARHGAP17, ARHGAP20, ARHGAP45, ARHGAP5, ARHGAP9, ARHGEF6, ARMCX5, ARPP21, ASPH, ASPHD1, ASXL1, ATCAY, ATL1, ATP11C, ATP2B2, ATP5F1B, ATP5PD, ATP6V0E1, ATP6V0E2, ATP6V1B2, ATP6V1E1, ATP6V1G2, ATP8A2, ATXN10, AZIN2, B2M, B3GALT6, B4GALT6, BABAM2, BACE2, BAG3, BAZ1A, BCAS2, BCL11A, BCL2, BCL6, BDH1, BDH2, BDNF, BEND5, BEX1, BEX3, BEX4, BEX5, BFSP1, BGN, BMPR1A, BNIP3, BOC, BRINP2, BTG1, BZW2, C17orf58, C1QTNF5, C1R, C1S, C1orf162, C1orf74, C2CD2L, C2orf80, C4B, CA10, CACNB1, CACNG3, CALCOCO2, CALD1, CALM3, CALML4, CAMK4, CAPG, CAPN2, CAPS, CASC3, CASP1, CASP6, CASP7, CBFB, CBLN4, CCDC102A, CCDC184, CCDC50, CCDC88B, CCDC9B, CCKBR, CCL2, CCL5, CCNG1, CCNH, CD163, CD200, CD2BP2, CD44, CD53, CD58, CD59, CD99, CDC14A, CDC42, CDC42EP4, CDCP1, CDH26, CDIP1, CDK2AP1, CDK5, CDK5R2, CDKN2D, CEBPB, CEBPD, CELF4, CES2, CFI, CFLAR, CHCHD6, CHCHD7, CHDH, CHGB, CHST6, CIRBP, CISD1, CITED1, CLEC2B, CLEC5A, CLIC1, CLIP3, CLU, CMSS1, CMTM6, CNN3, COA1, COG1, COLGALT1, COMMD4, COPS3, COPS4, COPS7A, COX7A2, CP, CPLX1, CPT1C, CRY2, CRYM, CSRNP1, CSRP1, CSRP2, CTDSP2, CXCL1, CXCR4, CYBA, CYBRD1, CYC1, CYRIB, CYTH2, DAAM1, DCAF12, DDA1, DDB2, DDIT4, DDIT4L, DDR2, DDT, DDX10, DDX39A, DENND2D, DGKG, DHDDS, DHRS11, DIRAS2, DLC1, DLEC1, DLG3, DLGAP1, DLGAP2, DNAJB6, DNAJC19, DPH2, DPP6, DSC2, DSE, DTD1, DTNA, DUSP2, DYNC1I1, DYNLL2, EDF1, EEF1E1, EFHD1, EFR3B, EGFR, EGR4, EIF2B1, EIF3K, EIF4H, EIPR1, ELF1, ELK1, ELMO1, ELOC, ELOVL7, EMC4, EMP1, EMP3, ENAH, ENC1, ENSA, ENTPD1, ENTR1, EPCIP, EPHA2, EPHB2, EPOR, EPS8, ERBIN, ERLEC1, EXO5, EXOSC5, EZR, F2RL1, FABP3, FAM107A, FAM111A, FAM131A, FAM181A, FAM89A, FBLN1, FBLN7, FCGBP, FCGR2A, FCSK, FERMT3, FEZ1, FGF12, FGF13, FGF2, FGR, FIBP, FIG4, FKBP1B, FKBP5, FLI1, FNDC5, FOXN3, FOXO1, FOXRED2, FSD1, FSTL1, FXR1, FXYD5, FYCO1, FYN, FZD9, G3BP1, GABARAPL1, GABBR2, GABRB3, GABRG2, GAD1, GAD2, GADD45G, GALM, GALNT14, GBP2, GDAP1, GDI1, GEM, GET1, GFAP, GIMAP4, GJA1, GJA4, GLIS3, GMPR, GNA13, GNG12, GNG3, GNG5, GNRH1, GOT1, GPATCH2, GPATCH4, GPHN, GPM6A, GPR146, GPR158, GPR65, GPRASP1, GPSM3, GRAMD2B, GRIK1, GRIK2, GRIPAP1, GSDMD, GSKIP, GSTA4, GYPC, H2BC5, HABP4, HAPLN1, HBP1, HCCS, HCLS1, HCN1, HDAC5, HECTD2, HERC5, HGSNAT, HIVEP2, HLA-DRA, HMBOX1, HMGN5, HMOX2, HOPX, HPCA, HPRT1, HSD11B1L, HSD11B2, HSD17B1, HSPB1, HSPB2, HSPB3, HSPB8, HTR7, HVCN1, ICA1, ID3, IDS, IFITM2, IFITM3, IFNLR1, IFRD1, IGDCC4, IGF1R, IL10RA, IL13RA1, IL15RA, IL17RB, IL1R1, IL4R, IL6ST, IMMT, IMP4, INPP5D, INPPL1, IQGAP1, IQSEC2, IRAG1, IRAK2, IRF7, ITFG1, ITGA5, ITGA6, ITGB1, ITGB2, ITGB5, ITGB8, ITPRID2, ITPRIP, ITPRIPL2, ITSN1, ITSN2, JPT1, KALRN, KANK2, KANSL1L, KCNAB1, KCNB2, KCNE4, KCNF1, KCNIP1, KCNN3, KCNV1, KDSR, KHDRBS1, KHNYN, KIFAP3, KLC1, KLF15, KLHDC9, KLHL21, KLHL35, KRCC1, KRT222, KTN1, LAIR1, LAMA5, LAMB1, LAMB2, LANCL2, LAPTM5, LAT2, LATS2, LCLAT1, LCP1, LEAP2, LETMD1, LHFPL2, LILRA2, LIMK2, LMF1, LNPK, LPIN1, LRP4, LRRC1, LRRC20, LRRC32, LRRC73, LRRTM1, LSM4, LZIC, MACF1, MACROD2, MAD2L1BP, MAFF, MAGED1, MAGI1, MAL2, MAML2, MANBAL, MANEAL, MAP1LC3A, MAP2, MAP3K20, MAP3K5, MAP3K6, MAPK8IP3, MAPKAPK2, MAPT, MARCHF4, MARK1, MAST3, MAVS, MAX, MCAT, MCL1, MDH2, ME3, MECR, MEF2D, MGAT1, MID1IP1, MIER1, MKLN1, MKNK2, MLEC, MLKL, MOAP1, MOB1A, MOB3C, MOCS1, MOV10L1, MPC2, MPND, MPZL2, MRPL15, MRPL2, MRPL30, MRPL55, MRPS23, MRPS25, MRPS30, MS4A14, MS4A6A, MSI2, MSN, MSR1, MSRB3, MSTO1, MSX1, MT1A, MT1E, MT1F, MT1G, MT1H, MT1M, MT1X, MT2A, MTMR3, MTX2, MUC1, MXI1, MYBPC1, MYG1, MYL12B, MYL5, MYOF, NACC2, NAP1L5, NCALD, NDRG4, NDUFA7, NDUFA9, NDUFAB1, NDUFV2, NEBL, NECTIN2, NEDD1, NETO1, NEUROD6, NFATC1, NFATC2, NFE2L2, NFIA, NFIB, NFKB1, NFKBIA, NHP2, NINJ1, NIPBL, NIPSNAP1, NME1, NMNAT2, NMRAL1, NOVA1, NPC2, NPDC1, NPFF, NPL, NPM2, NPTX2, NPTXR, NRN1, NRSN2, NRXN3, NSG2, NTPCR, NUAK2, NUDT18, NUDT2, NUP93, NUPR1, NXPH1, ODAD3, OGFOD1, OLFM1, OPA1, OR7A5, OSBPL11, OSCP1, OSMR, OTOS, P3H2, PACSIN1, PAK2, PALLD, PAPOLA, PARD3, PARL, PARP9, PARVG, PCSK1, PCYOX1L, PDCD2, PDGFRB, PDHB, PDLIM1, PDLIM4, PDLIM5, PECAM1, PGAM1, PHB1, PHF10, PHF19, PHF24, PHYHD1, PIAS2, PIK3AP1, PIN1, PKN2, PLA1A, PLAAT1, PLAAT4, PLCB1, PLCE1, PLD3, PLEKHA4, PLEKHA7, PLEKHO2, PLK2, PLOD1, PLOD2, PLPPR5, PLSCR4, PLXNB1, PMS2, PNISR, PNMA1, POGK, POGLUT3, POLA1, POLR3C, POP4, PPARA, PPCS, PPEF1, PPFIA1, PPFIA2, PPME1, PPP1R18, PPP1R2, PPP1R3B, PPP2R1B, PPP2R2B, PRCP, PRELP, PRKCZ, PRKD3, PRKX, PRMT8, PRNP, PRP4K, PRRC2A, PSEN2, PSMA5, PSMB7, PSMC3, PSMD8, PSMG1, PTBP1, PTGES2, PTPN21, PTPN3, PTPRC, PTPRN2, PTTG1IP, PXDC1, PXN, R3HDM1, RAB13, RAB20, RAB23, RAB27A, RAB29, RAB2A, RAB6A, RAD51C, RAD52, RAF1, RASGRP1, RASL12, RBFOX1, RBM14, RBM3, RBM48, RBM6, RBPMS, RCAN2, RCOR2, RELL1, RESF1, RFX4, RGS1, RGS4, RGS7, RHBDF1, RHBDF2, RHOBTB3, RHOQ, RIIAD1, RIMKLB, RIMS1, RIN2, RIT1, RNASE4, RNASET2, RNF112, RNF135, RNF170, RNF19A, RNFT2, RNMT, ROBO2, RP2, RPL15, RPP40, RREB1, RTN1, RTN4, RUFY1, RUNX1T1, RUNX3, S100A4, S1PR3, SAMD4A, SAP30L, SASH1, SCARA3, SCG3, SCIN, SCN3B, SCRIB, SDC2, SEH1L, SERF1A, SERPINA1, SERPINA3, SERPINA5, SERPINB6, SERTAD3, SEZ6, SEZ6L2, SHANK2, SIPA1, SIX5, SKIC8, SKP1, SLA, SLC15A3, SLC16A14, SLC16A9, SLC22A5, SLC25A14, SLC25A23, SLC25A3, SLC25A4, SLC25A44, SLC26A6, SLC27A4, SLC35B1, SLC38A2, SLC39A1, SLC39A3, SLC43A3, SLC52A3, SLC5A3, SLC6A12, SLC6A17, SLC7A2, SLC8A1, SLCO4A1, SLFN11, SLIRP, SLIT3, SMAD4, SMAD5, SMARCA4, SMG5, SMIM10L2B, SMIM14, SMIM29, SMO, SMTN, SNAP23, SNAP25, SNAPC5, SNRNP48, SNX10, SOAT1, SOCS4, SON, SORBS1, SORCS3, SOX9, SP100, SP110, SPAG7, SPAG9, SPART, SPATA13, SPATA7, SPCS1, SPECC1L, SPEN, SPP1, SPR, SPRY4, SPRYD7, SQOR, SRD5A3, SREK1, SRGAP1, SRGN, SRSF1, SSH2, ST6GAL2, ST6GALNAC5, ST8SIA5, STAG1, STAT3, STAT5A, STEAP3, STMN2, STOM, STX12, STX1A, STX2, SUMF2, SUMO1, SV2B, SVOP, SWAP70, SYN2, SYNC, SYNDIG1, SYNGR3, SYT13, SYTL4, SZRD1, TAB2, TACC2, TAF6L, TAFA1, TAGLN3, TAL1, TAP1, TARBP1, TBC1D2B, TBL1X, TBX3, TBXAS1, TCEA2, TCEAL2, TCEAL4, TCEAL7, TCEAL8, TCEAL9, TCERG1, TEAD1, TEAD2, TEP1, TGFBR1, TGFBR3, TGIF1, TIMM50, TIMM8B, TIMP3, TLN2, TLR2, TM2D2, TM7SF2, TMEM121B, TMEM141, TMEM14B, TMEM163, TMEM17, TMEM170A, TMEM216, TMEM43, TMEM47, TMEM59L, TMEM65, TMX1, TNFAIP3, TNFAIP8, TNFRSF10B, TNFRSF10D, TNFRSF11B, TNFRSF1A, TNFRSF1B, TNIP2, TNPO1, TNS1, TNS3, TOB1, TOB2, TP53INP1, TPD52L1, TPI1, TRABD, TRAPPC13, TRAPPC2L, TRIM17, TRIM22, TRIM36, TRIM47, TRIM5, TRIM56, TRIM9, TRIP10, TRUB2, TSNAX, TSPAN7, TSPO, TSR2, TTC38, TUBA1C, TUBB2A, TUBB3, TUBB4A, TUBG2, TUSC2, TUT7, TXN, TXNDC9, TYROBP, UBAP2L, UBE2E3, UBE2N, UBE2T, UBE2V2, UBL5, UBLCP1, UBR5, UHRF1, UNC13A, UNC93B1, UNG, UQCRC1, UQCRC2, USP11, USP13, UTP11, VASN, VCAN, VEZF1, VEZT, VGF, VIP, VPS25, VPS33B, VSIG4, VSIR, VWA5B2, WBP11, WDR18, WDR54, WLS, WNT10B, WSB2, WTAP, WWC1, XKR4, YAP1, YBX3, YES1, YWHAB, YWHAZ, ZBTB1, ZBTB20, ZC3H12C, ZC3HAV1, ZC4H2, ZCCHC17, ZDHHC2, ZDHHC23, ZFP36L1, ZFP36L2, ZFR, ZHX3, ZIC2, ZNF175, ZNF385D, ZNF395, ZNF438, ZNF532, ZNF621, ZNRD2

Column: 41598_2022_22179_MOESM2_ESM.xlsx-genes_AD_portraits-ITPKB_5
Caption: The top **1**  Supplementary Information 1
Genes (992): A2ML1, A4GALT, ABCA1, ABCB7, ABCC4, ABHD4, ABI3BP, ABL1, ABLIM1, ACACB, ACKR3, ACSF2, ACSS3, ACTL6A, ACVRL1, ADAM33, ADAMTS1, ADGRL4, ADIPOR2, ADORA3, AEBP1, AFF1, AGFG2, AHCYL2, AHNAK, AKAP13, AKNAD1, AKR1C1, AKR1C3, AKR1C4, ALDH1L1, ALOX5, ALOX5AP, ALPG, ANAPC16, ANGPT1, ANGPT2, ANKRD10, ANKRD9, ANKZF1, ANO6, ANTXR1, ANTXR2, ANXA1, ANXA2, ANXA3, ANXA5, APLN, APOBR, APOLD1, AQP1, AQP4, ARAF, ARAP1, ARB2A, ARFGAP3, ARHGAP17, ARHGAP42, ARHGAP45, ARHGAP5, ARHGAP9, ARHGEF6, ARRDC2, ASCL1, ASPH, ASXL1, ASXL2, ATP11C, ATP1A2, ATP6V0E1, B2M, B4GALT1, BACE2, BAG3, BAZ1A, BBX, BCAT2, BCL2, BCL2L12, BCL6, BDH2, BGN, BHLHE41, BHMT2, BIRC3, BMP2K, BMPR1A, BOC, BPTF, BTG1, BTN3A2, C1QA, C1QB, C1QTNF5, C1R, C1S, C1orf162, C1orf87, C2CD2, C3, C3AR1, C4A, C4B, C5AR1, CAB39L, CALCOCO2, CALD1, CALML4, CALU, CAPG, CAPN2, CAPS, CARD6, CASC3, CASP1, CASP4, CASP6, CASP7, CASZ1, CAVIN1, CAVIN2, CBFA2T2, CBFB, CBL, CCDC102A, CCDC121, CCDC149, CCDC50, CCDC88B, CCDC9B, CCL2, CCL5, CCNG1, CCNG2, CD151, CD163, CD37, CD44, CD53, CD58, CD59, CD74, CD93, CD99, CDC14A, CDC42EP4, CDCP1, CDH23, CDH26, CDIP1, CDK13, CDK2, CDK2AP1, CDK2AP2, CDKN1A, CDV3, CEBPB, CEBPD, CFAP53, CFB, CFD, CFHR1, CFI, CFLAR, CHDH, CHI3L1, CHST3, CHST6, CHSY1, CIMAP3, CIZ1, CKS1B, CLDN15, CLEC2B, CLEC5A, CLIC1, CLK1, CLU, CMTM4, CMTM6, CNN3, COL1A2, COL27A1, COL8A1, COLEC12, COLGALT1, CP, CPQ, CRK, CRTAP, CSF1, CSF3R, CSRNP1, CSRP1, CSRP2, CTDSP2, CTSS, CXCL1, CXCL16, CXCR4, CYBA, CYBRD1, DAAM1, DAB2, DBI, DCAF1, DCAF12, DDB2, DDIT4, DDIT4L, DDR2, DDX39A, DEK, DENND2D, DGKG, DHRS3, DLC1, DLEC1, DNA2, DNAJB6, DNAJC3, DSC2, DSE, DTNA, DTX3L, EBI3, ECPAS, EEF1AKMT3, EFHD1, EGFR, ELF1, ELF4, ELK1, ELOVL7, EMILIN1, EMP1, EMP3, EMX2, ENAH, ENTPD1, ENTR1, ENTREP1, EPCIP, EPHA2, EPOR, EPS8, ERAP2, ERBIN, ESAM, EZR, F2RL1, FAM107A, FAM111A, FAM181A, FAM89A, FANCB, FANCC, FANCE, FAS, FBLN1, FBXO32, FCER1G, FCGBP, FCGR2A, FCGR3B, FCGRT, FCSK, FERMT3, FGF2, FGFR1OP2, FGFRL1, FGR, FKBP5, FLI1, FN1, FNBP1, FOXD1, FOXN3, FOXO1, FPR1, FSTL1, FXR1, FXYD3, FXYD5, FYCO1, FYN, FZD9, G3BP1, GAB1, GABPA, GABRE, GADD45G, GALM, GALNT15, GBP2, GBP3, GEM, GFAP, GIGYF2, GIMAP2, GIMAP4, GJA1, GJA4, GKAP1, GLIS3, GMPR, GNA13, GNG12, GNG5, GNRH1, GPER1, GPR146, GPR4, GPR65, GPSM3, GRAMD1C, GRAMD2B, GSDMD, GSN, GYG2, GYPC, H2BC21, H2BC5, HBP1, HCLS1, HDGF, HEPH, HERC5, HEY2, HIF1A, HLA-C, HLA-DMA, HLA-DRA, HMBOX1, HMG20B, HMGN5, HMOX1, HNRNPAB, HNRNPH3, HOMER3, HOXA10, HP1BP3, HSD11B2, HSD17B1, HSD3B7, HSP90B1, HSPA1B, HSPB1, HSPB2, HSPB8, HVCN1, HYAL1, ICAM2, ICE2, ID3, ID4, IFI16, IFI30, IFITM1, IFITM2, IFITM3, IFNLR1, IFRD1, IGDCC4, IGF1R, IGF2BP2, IGFBP5, IKZF1, IL10RA, IL13RA1, IL15, IL15RA, IL17RA, IL17RB, IL18, IL1R1, IL1R2, IL3RA, IL4R, IL6ST, ILK, INHBB, INPP5D, INPPL1, INSR, IQGAP1, IRAG1, IRAK2, IRAK3, IRF1, IRF7, ISG20, ITGA10, ITGA5, ITGA6, ITGB1, ITGB2, ITGB4, ITGB5, ITGB8, ITM2C, ITPRID2, ITPRIP, ITPRIPL2, ITSN1, ITSN2, IVNS1ABP, JMJD6, KANK1, KANK2, KANSL1, KANSL1L, KAT6A, KCNE4, KCNN3, KDSR, KHNYN, KIAA0930, KIF1B, KIF5B, KIF7, KLF15, KLF2, KLF6, KLHL17, KLHL21, KLHL24, KLHL6, KMT5A, KRCC1, KTN1, LAIR1, LAMA2, LAMA5, LAMB2, LAMP2, LAPTM4A, LAPTM5, LARP7, LAT2, LATS2, LBR, LCP1, LEAP2, LHFPL2, LILRA2, LILRB3, LIMK2, LPCAT2, LPIN1, LPP, LRCH4, LRIG1, LRP10, LRP4, LRP5, LRRC1, LRRC32, LRRC58, LRRC8A, LTBP1, LTBP3, LYZ, LZIC, MACF1, MAFF, MAML2, MANF, MAOB, MAP3K20, MAP3K3, MAP3K5, MAP3K6, MAPKAPK2, MAPRE1, MARCHF8, MAVS, MAX, MCEMP1, MCL1, MED13, MEGF10, MEGF9, MERTK, METTL17, MFNG, MGAT1, MGST2, MID1IP1, MIER1, MKLN1, MKNK2, MLEC, MLKL, MMEL1, MOB1A, MOB3C, MOCS1, MORC2, MOV10L1, MPST, MPZL2, MRAS, MRGPRF, MS4A14, MS4A6A, MS4A7, MSI2, MSN, MSR1, MSRB3, MSX1, MT1A, MT1E, MT1F, MT1G, MT1H, MT1M, MT1X, MT2A, MTMR11, MTMR3, MTTP, MUC1, MXI1, MYBPC1, MYCT1, MYD88, MYO1F, MYOF, N4BP2, NAA16, NAB1, NACC2, NADK2, NAV2, NBEAL2, NCF2, NCF4, NCOA1, NEBL, NECTIN2, NEDD1, NEDD4, NEK11, NEK6, NEXN, NFASC, NFATC1, NFATC2, NFATC3, NFATC4, NFE2L2, NFIA, NFIB, NFKB1, NFKBIA, NFKBIZ, NHLRC2, NIBAN2, NINJ1, NIPBL, NKTR, NOTCH2, NOTCH2NLA, NPC2, NPEPPS, NPFF, NPL, NR2F1, NR2F2, NSL1, NUAK2, NUMA1, NUPR1, NXN, ODAD3, OGFRL1, OR7A5, OSBPL11, OSBPL2, OSMR, OTOS, P2RY14, P3H2, PAGR1, PAK2, PALLD, PALS1, PAN2, PAPOLA, PARD3, PARP10, PARP14, PARP4, PARP9, PARVG, PATL1, PAX6, PBX3, PBXIP1, PCF11, PCMTD1, PCMTD2, PDGFA, PDGFRB, PDLIM1, PDLIM4, PDLIM5, PDS5A, PDS5B, PECAM1, PELI1, PHB1, PHC1, PHF10, PHF19, PHF2, PHF21B, PHYHD1, PI16, PIEZO2, PIK3AP1, PKN2, PLA1A, PLAAT4, PLAUR, PLBD1, PLCB4, PLCD1, PLCE1, PLCG1, PLEKHA4, PLEKHA7, PLEKHF2, PLEKHO2, PLOD1, PLOD2, PLP2, PLSCR4, PLXDC2, PLXNB1, PMP22, PNISR, PNRC1, POGK, POGLUT3, POLA1, POLDIP3, POLR2H, PPARA, PPBP, PPFIA1, PPIC, PPP1R14B, PPP1R18, PPP1R3B, PPP2R1B, PPP4R1, PRCP, PRDX6, PRELP, PRKD3, PRKX, PRMT2, PRP4K, PRPF38A, PSAT1, PSD2, PSME1, PSME3, PSTPIP2, PTAR1, PTBP1, PTGS1, PTP4A3, PTPN2, PTPN21, PTPRC, PTTG1IP, PXDC1, PXN, PYROXD2, QPRT, RAB13, RAB20, RAB21, RAB23, RAB27A, RAB29, RAB3IL1, RAD52, RAF1, RANBP3L, RAPGEF3, RASL12, RASSF4, RASSF8, RBL2, RBM14, RBM17, RBM47, RBM48, RBM6, RBPJ, RBPMS, RELL1, RESF1, RFLNB, RFX2, RFX4, RGR, RGS1, RHBDF1, RHBDF2, RHOBTB3, RHOQ, RIMKLB, RIN2, RIPK1, RIPOR3, RIT1, RNASE2, RNASE4, RNASE6, RNASET2, RND2, RNF114, RNF135, RNF19A, ROCK1, ROM1, RORA, RP2, RPGR, RPS27L, RREB1, RSRC2, RUFY1, RUNX1, RUNX3, S100A10, S100A4, S100A6, S1PR3, SAFB2, SAMD1, SAMD4A, SAP30, SAP30L, SASH1, SAV1, SBNO2, SCAF11, SCARA3, SCIN, SCRIB, SDC2, SDC4, SEC14L4, SELENOP, SEMA3F, SERBP1, SERPINA1, SERPINA3, SERPINA5, SERPINB6, SERTAD3, SHISA3, SIPA1, SIX5, SLA, SLAMF8, SLC15A3, SLC16A9, SLC18B1, SLC1A3, SLC1A5, SLC22A5, SLC25A18, SLC26A6, SLC38A2, SLC39A1, SLC39A11, SLC39A12, SLC3A2, SLC43A3, SLC4A11, SLC52A3, SLC5A3, SLC6A12, SLC7A11, SLC7A2, SLC7A7, SLCO2B1, SLCO4A1, SLFN11, SLMAP, SMAD1, SMAD4, SMAD5, SMG5, SMO, SMTN, SNAP23, SNRNP48, SNX33, SOAT1, SOCS4, SON, SORBS1, SOWAHC, SOX9, SP100, SP110, SPAG9, SPART, SPATA13, SPECC1L, SPEN, SPG21, SPP1, SPR, SQOR, SQSTM1, SREK1, SRGAP1, SRGN, SRRM2, SRSF1, SRSF4, SSH2, SSH3, ST6GAL1, STAG1, STAG2, STARD8, STAT3, STAT5A, STAT5B, STAU1, STEAP3, STK3, STK38, STOM, STX2, STXBP4, SUN2, SUPT20H, SUZ12, SWAP70, SYNC, SYNE2, SYNM, SYTL4, SZRD1, TAB2, TAF3, TAF4, TAGLN2, TAL1, TAP1, TBC1D14, TBC1D2B, TBL1X, TBX3, TBXAS1, TCAP, TCEAL9, TCL1B, TEAD1, TEAD2, TEP1, TES, TGFBR1, TGFBR2, TGFBR3, TGIF1, TGIF2, TGM2, TIA1, TIMP1, TIMP3, TJP2, TLR2, TLR5, TM4SF1, TMED5, TMEM150A, TMEM170A, TMEM176A, TMEM216, TMEM43, TMEM47, TMPRSS3, TMPRSS5, TMX1, TNFAIP3, TNFAIP8, TNFRSF10B, TNFRSF10D, TNFRSF11B, TNFRSF12A, TNFRSF1A, TNFRSF1B, TNIP2, TNPO1, TNS1, TNS3, TOB1, TOB2, TOP1, TP53INP1, TPD52L1, TRABD, TRAF3IP2, TRAM1, TREM2, TRIM21, TRIM22, TRIM47, TRIM5, TRIM56, TRIOBP, TRIP10, TSPO, TTC28, TTC31, TTC38, TTC7A, TUBB6, TUT7, TXLNA, TYROBP, UBE2D3, UBR5, UBXN2A, UHRF1, UIMC1, UNC93B1, UNG, USP3, VASN, VASP, VCAN, VEZF1, VPS13C, VSIG4, VSIR, WDR49, WDR6, WLS, WTAP, WWC1, WWC3, WWTR1, XPR1, YAP1, YBX3, YES1, YTHDF1, YY1, ZBTB1, ZBTB20, ZC3H12C, ZC3HAV1, ZCCHC14, ZCCHC8, ZDHHC2, ZFHX3, ZFP36L1, ZFP36L2, ZFR, ZHX3, ZIC2, ZKSCAN8, ZMPSTE24, ZNF106, ZNF175, ZNF217, ZNF24, ZNF32, ZNF395, ZNF438, ZNF532, ZNF558, ZNF609, ZNF621, ZNF652, ZNF805, ZSCAN30, ZXDC
